Paper: PMC6130532
Source: Rummagene, which extracts columns of genes from supplementary tables. Genes are given as human symbols even where the study used another organism, and not in the table's order.

Column: cmar-10-3255.nxml--Gene_expression
Caption: increased with the risk of death in PDAC (adjusted P=0.003, adjusted HR=2.409, 95% CI=1.351–4.294, **Table 2**)  Prognostic values of MCM genes expression in PDAC OS of TCGA cohortMCM2LowHighMCM3MCM4MCM5MCM6MCM7
Genes (6): MCM3 MCM5 MCM7 MCM2 MCM4 MCM6
